Paper: PMC11358475
Source: Rummagene, which extracts columns of genes from supplementary tables. Genes are given as human symbols even where the study used another organism, and not in the table's order.

Column: 41467_2024_51492_MOESM1_ESM.pdf-3-Unnamed_0; 41467_2024_51492_MOESM1_ESM.pdf-6-Unnamed_0
Genes (29): LEF1 GADD45G SETBP1 PLEKHF2 IRS2 SLC4A7 LRIG1 FERMT2 MAP3K8 PTGER4 ANGPT2 RCAN1 MN1 IRF4 VIM LGALS3BP CHST2 ATP2A3 GPR18 FST PLK2 PARP12 RGCC OSBPL3 ITGA4 MYC NR4A3 SMAD7 CD83

Column: 41467_2024_51492_MOESM1_ESM.pdf-3-Unnamed_1; 41467_2024_51492_MOESM1_ESM.pdf-6-Unnamed_1
Genes (29): OPTN PLCH1 TCL1B ZFP36L1 ID2 MSX1 ODC1 CSGALNACT1 TCL1A KLF7 AKAP12 STK32B BHLHE40 GAS7 ZNF423 GFOD1 SPRY1 PPP1R16B EFNB2 IL6ST PCDH9 DKK1 SLC2A6 TNFSF4 SOCS2 PDGFA S1PR1 NDRG1 MGAT4A

Column: 41467_2024_51492_MOESM1_ESM.pdf-3-Unnamed_2; 41467_2024_51492_MOESM1_ESM.pdf-6-Unnamed_2
Genes (29): TRIB2 BMP2K IQGAP2 GH1 MYBPC2 RYBP ADM BACH2 CDKN2A CCND2 BAALC XYLT1 CYP2R1 NFKBIA B3GNT2 TFEB SOCS5 ATP2B1 JUN NPTX1 DAPK1 PSD3 NFKBIE PRKCQ HLX MBP RAG2 AMIGO2 COL5A1

Column: 41467_2024_51492_MOESM1_ESM.pdf-3-Unnamed_3
Genes (30): MOSPD1 FXN SPP1 SMYD3 TRIB1 TFRC NFIL3 LAT2 ITGA6 NET1 POLQ FLNB LEPROT PTPN7 LITAF RRBP1 PRR5 UNG SKP2 PTCH1 STOM UGCG GABARAPL1 DSCC1 HK1 SLC5A3 CDK14 STK39 PSTPIP2 RSU1

Column: 41467_2024_51492_MOESM1_ESM.pdf-3-Unnamed_4; 41467_2024_51492_MOESM1_ESM.pdf-4-Unnamed_0
Genes (29): ITM2A HADH MAFB NME1 SPC25 SORD CD59 MARCKS WDFY3 CCNB2 CD164 ATXN1 GALNT14 BRD2 HSPA13 PRDX3 PTGS1 ETV5 THSD7A CEBPB ANKH DEPTOR INPP4B RCBTB2 PRKCA ACYP1 WIPI1 CCND2 APP

Column: 41467_2024_51492_MOESM9_ESM.xlsx-Sheet1-Upregulated_genes_found_to_be_negatively_selected_in_CRISPR_screen
Genes (153): WNT11 SLC5A3 MYLIP ITGA9 SLC44A3 LRIG1 ADPRHL1 DCLRE1A BRD2 XXYLT1 SOX4 VPS41 TM9SF2 S100A11 GRK5 HTR7 ZNF17 ARL11 UNG PTGER4 SMAD1 ID2 TCF19 ESAM HSD11B1 GALT CNDP2 RRAGA RGL1 SLC24A1 KLF6 AMN LGR6 RAB18 CDK14 DHRS3 NOD2 PLA2G15 PLK2 HK1 FKBPL NET1 AOC2 NEDD9 DSCC1 ZEB1 RGCC MAPK12 SGPL1 IRF2 USP12 TNFAIP8 DDIT4L ERG INSIG2 ITM2A TMEM158 SETBP1 POLQ ICAM1 RSU1 CEP112 TP53RK ARMC12 MGARP CHST15 ETV5 SORD RCBTB2 IFT80 CCRL2 PPIL1 SLC38A1 TBL1XR1 SPRY2 TRIB1 SEC23B SOX7 ATXN1 MAML2 PARP11 CD59 MAFB C3orf18 PURB MARCKS EPHB3 MUS81 CHST11 FICD IPO9 CEP19 REEP3 DEPTOR CYTH3 TTC38 MRFAP1L1 PRKCA NFIL3 NEO1 SPC25 COLEC12 SPRED1 EFNA4 ZNF362 ST3GAL1 RFTN1 CCND1 DNAJC5 EXT2 NMRAL1 MTSS1 C9orf72 STX11 SPRING1 WIPI1 HS6ST1 STYK1 ADM FLT1 CD58 ACYP1 ZNF74 PRELID2 EXT1 PCDH12 EMP1 ZFP36L1 INHBC CSGALNACT1 AMD1 FLNB RBM24 NEGR1 CENPA PIGR DOK2 BCL7A PTPN7 GALNT14 MYB CLSTN3 MTAP TYW2 METTL6 L3MBTL4 CD164 GABARAPL1 JUN PICK1 NUP85 STARD10 CCNA1

Column: 41467_2024_51492_MOESM9_ESM.xlsx-Sheet1-Downregulated_genes_found_to_be_positively_selected_in_CRISPR_screen
Genes (93): NPPC PPM1D GTF3C6 MRPS23 B3GNT2 LY86 CTDP1 FOXK1 SH3BP2 ITPK1 RRBP1 NCAPG SAC3D1 MYC SH2D4B DDX47 CELSR1 WDR25 HEATR3 ABTB3 RNF139 LFNG EIF3B KRT10 MBP SCO2 PSMG3 MAD2L2 PARP12 PPP1R16B CTSF ACTB MAMLD1 PSD3 RYBP MGAT5 SH2B2 ODC1 DKK1 ATP1B3 CDK13 SEMA4B MARK2 RRP9 TNNI2 TTF1 RRP1B EBF1 CSE1L AP5Z1 CRIM1 ITGB2 LEF1 HERC1 TNFSF4 GAS7 IKZF1 VPS13D IL6ST KDM4D SLC4A7 COMTD1 FIGNL1 BACH2 S1PR4 CD81 CXCR4 RAB14 INTS9 SLA FAM43A PPM1K SOX4 SNN RIOK3 AFF3 CDC7 FAM53B IRS2 CHST2 MCM10 TUBGCP6 CDCA8 MRPL32 TRIB2 SRP9 DDX56 FAM177B HYAL2 PRKAR1B PSMG1 POP5 CYTL1
